Source: Rummagene, which extracts columns of genes from supplementary tables. Genes are given as human symbols even where the study used another organism, and not in the table's order.

Genes (38): DLX4, GATA2, CUL4A, PITX1, HOXD3, LMX1A, GRID2, TOLLIP, PDGFRA, AVPR1A, EN2, SOX9, EPHA7, GNG4, BCL2L11, ADGRB2, HSF4, PKD1, FOXF2, HOXB13, TFAP2B, LHX2, ROR2, SLC30A3, GAD2, CD8A, FOXA1, NR4A3, AXIN1, IRS1, CAVIN1, SOX1, WNT5A, FOXB1, ADCYAP1, HOXA9, EIPR1, MEIS1
Column: 1755-8794-5-26-S1.pdf-0-OLIG2
Caption: aCGH method, the cutoff for detecting DNA copy differences is usually set to be >**1**  Additional file 1Table S1. List of the hypermethylated genes in placental tissue identified by MIRA based microarray  Click here for file

Genes (40): HTR1B, SLIT2, PTBP1, DLX2, FGF8, MYF6, TCF7, CTDP1, GFRA2, ISL1, SKI, CGB7, GRIA2, HOXB8, POU4F3, NKX2-1, GNA11, CYP1B1, FLI1, HOXB2, GAD1, AVP, DLL4, ZFP36L2, FOXJ1, HOXC5, HOXA1, GRIA3, FGF12, RORA, TLX2, KLF9, KCNA1, NPY, RBFOX1, RPS6KA2, CCNA1, TAL1, SNTG1, NKD1
Column: 1755-8794-5-26-S1.pdf-1-CYP24A1

Genes (37): PCDHGC5, CDX2, PDGFA, KCNJ3, SLC19A1, ST8SIA1, SHH, HIC1, CDKN2A, PPP1CA, IRF4, NEDD4L, PTPRF, FOXA2, ATOH1, NR2F6, HLA-A, TFDP1, NEUROG3, SSTR1, MEOX2, DYSF, CYP2E1, HOXD10, GBX2, MAG, TPM1, CHRNE, RARB, VSX1, NR2F1, COL18A1, SLC6A5, CARD11, MAP2K2, PAX3, GRIN2A
Column: 1755-8794-5-26-S1.pdf-2-LMX1B

Genes (39): WNT5B, FZD5, DHRS3, KCNC1, PCSK9, GHSR, IRS2, RERE, ATP1A1, PDLIM7, HOXC8, INPP4B, ZNF217, ZBTB16, NR4A2, SORBS1, MYC, GDNF, CACNA1E, MOV10L1, BMP4, RBP3, KCNJ2, CCK, NFIB, FOXK2, CSNK1G2, LTK, KCNIP2, PTK6, TACC1, BLVRB, ZIC3, MATK, CSRP1, TOPORS, HOXB7, CNTFR, SHANK1
Column: 1755-8794-5-26-S1.pdf-3-GFRA1

Genes (37): PIK3R2, SLC43A1, POU3F4, HRK, DSTN, POLR2I, P2RX2, SOX4, MMP17, ZNF232, GATA4, KCNMA1, DCHS1, COL2A1, FOSB, HIPK2, TERT, UBE2G1, IGFALS, SMARCA4, SOCS1, POMC, ROCK2, JUP, ATF3, SMAD6, PTP4A2, JUN, INTS6, PUM3, RHEB, GRM7, FOXF1, IGF1R, THRB, RGS12, NOS1
Column: 1755-8794-5-26-S1.pdf-4-JUNB

Genes (37): ELAVL2, EGR4, NR3C2, MELTF, FAM8A1, STK10, HTR1A, S100A6, SLC16A2, GALR1, SH3GL1, LTB, PLS3, CHP2, EOMES, STAT1, ZKSCAN7, PDXK, TBXA2R, DSC3, RTN4, YBX1, FBN1, RGS19, KCNJ9, CHAT, CSNK1D, NEUROD1, CELF2, ENAH, PML, EFEMP1, FADS2, EPHB1, SCHIP1, KCNB2, YWHAZ
Column: 1755-8794-5-26-S1.pdf-5-Unnamed_0

Genes (38): LRP8, WNT2, ADRA2B, TLR2, VPS4B, TNK1, FOXO3, BRD2, RECQL4, TRPS1, PMP22, IL1R2, KCNK15, MGAT3, CD70, ASCL1, SLC5A5, BNIP3L, NTN1, ADK, RB1, RUNX2, CNOT3, ADORA2B, MOBP, NID2, ARHGEF1, HSPA5, SYMPK, NTN3, PDK3, E2F3, TTYH1, SMPD3, GPC6, RAB4A, PAX8, DCC
Column: 1755-8794-5-26-S1.pdf-6-TULP1

Genes (15): OTX2, SIX1, SALL1, SIM1, MNX1, PDX1, PITX2, TLX3, MAD1L1, TBX3, NR2F2, TFAP2C, PAX6, HLX, PAX9
Column: 1755-8794-5-26.nxml--Gene
Caption: aCGH method, the cutoff for detecting DNA copy differences is usually set to be >1.**2**  Top 15 hypermethylated genes identified using the MIRA-based microarrayPITX2PAX6NR2F2MNX1TLX3PAX9SALL1MAD1L1TBX3HLXPDX1TFAP2CSIX1SIM1OTX2

Paper: PMC3534415
